Paper: PMC5241476
Source: Rummagene, which extracts columns of genes from supplementary tables. Genes are given as human symbols even where the study used another organism, and not in the table's order.

Column: MI2017-9290416.nxml--Protein
Genes (5): IL10, IL18, IL1B, NLRP3, TLR4
